Gene lists read by software from the paper's tables and supplementary files (Rummagene). Names were converted to human gene symbols, whatever the organism studied; row order is not kept.

Genes (28): CITED2 LYPLA1 IGFBP3 COL1A1 SPARC TYMS TFPI COL5A2 UBE2C CDK1 AKR1C3 PCNA FN1 AURKA CXCR4 CCNB2 ARHGDIB CCNB1 SPINT2 CTNNA1 TOP2A DSC2 DUSP6 DST ITGA2 CCN1 CXCL8 FOS
Column: gkp1015.nxml--EnsEMBL_Gene_ID
Caption: many tissues types and observed 29 genes occur in 7 or more tissue types (**Table 7**)  Most common genes across genes signatures from all tissue typesBrSPARCFN1TOP2ADSC2DSTCCNB2CCNB1AURKALYPLA1PCNAIL8CXCR4DUSP6IGFBP3CDC2CD24L4ITGA2TYMSCTNNA1CITED2TFPICOL1A1ARHGDIBAKR1C3COL5A2CYR61FOSSPINT2UBE2C

Genes (27): DSC2 CXCL8 TYMS AURKA UBE2C DUSP6 COL5A2 CCNB1 ITGA2 SPARC ARHGDIB FOS CITED2 CCNB2 TOP2A COL1A1 CTNNA1 AKR1C3 TFPI PCNA CXCR4 FN1 IGFBP3 CCN1 SPINT2 DST LYPLA1
Column: gkp1015.nxml--Hgnc_symbol

Paper: PMC2808880
